Paper: PMC13797284
Gene lists read by software from the paper's tables and supplementary files (Rummagene). Names were converted to human gene symbols, whatever the organism studied; row order is not kept.

Column: mmc6.pdf-1-Unnamed_0
Genes (5): BRIP1, FANCA, RPA1, PALB2, FAN1
